Paper: PMC8974435
Gene lists read by software from the paper's tables and supplementary files (Rummagene). Names were converted to human gene symbols, whatever the organism studied; row order is not kept.

Column: canres-81-5074-s005.xlsx-Sheet1-Supplemental_Table_5_Mass_spectrometry_identification_of_proteins_pulled_down_by_biontin_labeled_circBART2_2_probe
Caption: biotin-labeled circBART2.2 (Fig. 4A). A total of 172 potential proteins were precipitated and identified (**Supplementary Table S5**)  Supplementary Figures
Genes (171): ACADVL, ACLY, ACSL4, ACTC1, ACTN1, ACTN4, ACTR2, AHCY, AHNAK, ALDOA, ANXA1, ANXA2, ANXA5, ANXA6, ATP1A3, ATP5F1A, BCL2L14, CANX, CAP1, CCT2, CCT3, CCT4, CCT5, CCT6A, CCT7, CCT8, CD44, CFL1, CLIC1, CLTC, COPB1, COPG2, CORO1C, CSE1L, DCD, DDX3X, DHX15, DHX9, EEF1G, EEF2, EGFR, EIF2S3, EIF3B, EIF4A1, EIF4G1, ESYT1, F2, FASN, FLNA, FSCN1, GANAB, GARS1, GNAI2, GPI, GSTT1, H2AC12, HK1, HLA-A, HLA-B, HNRNPA2B1, HNRNPF, HNRNPM, HSP90AA1, HSP90AB1, HSP90B1, HSPA1B, HSPA4, HSPA5, HSPA8, HSPA9, HSPH1, HYOU1, IFI44, ILF2, IPO5, IPO7, IQGAP1, ITGA5, ITGB1, ITGB4, ITIH1, ITIH3, KPNA2, KPNB1, KRT14, KRT17, KRT7, KRT8, KYNU, LAMB3, LAMC2, LARS1, LCP1, LDHA, LDHB, LMNA, LPCAT1, LRPPRC, LSM4, LTF, LUM, MDH2, MSN, MVP, MYH9, NDRG1, NPEPPS, NPM1, NUCLEOLIN, OR1L3, P4HB, PAICS, PDIA3, PDIA6, PFKL, PFN1, PGAM1, PGK1, PLEC, PLS3, POSTN, PPIA, PRDX2, PRDX4, PRDX6, PSMC5, PSMD2, PSMD5, PYGL, RBP4, RIGI, RNH1, RPL3, RPL4, RPLP0, RPS16, RPS2, RPS4X, RPS7, RRBP1, SERPINA7, SERPIND1, SERPINF1, SLC1A5, SLC2A1, SLC3A2, SMS, SQSTM1, SSRP1, SUPT20HL2, SYNCRIP, SYPL1, TARS1, TCP1, THRAP3, TKT, TSPYL2, TUBA1C, TUBB4B, TXNDC5, TXNRD1, UBA1, VCL, VCP, VIM, VNN1, VPS35, XRCC5, YWHAE, YWHAZ, ZC3HAV1
